Paper: PMC10146270
Gene lists read by software from the paper's tables and supplementary files (Rummagene). Names were converted to human gene symbols, whatever the organism studied; row order is not kept.

Column: viruses-15-00983.nxml--Type
Caption: concentration decreased to 5.30 copies/μL and the K plasmid concentration decreased to 1.12 copies/μL (**Table 2**)  dd PCR detection repeatability of the R294K mutation in WT and MT plasmidsWTR2R3R4MTK2K3K4
Genes (5): CD1A, CD1D, KRT3, KRT4, MCAT
